Gene lists read by software from the paper's tables and supplementary files (Rummagene). Names were converted to human gene symbols, whatever the organism studied; row order is not kept.

Genes (6): C3 CFHR5 GLA NPHP1 PKD1 UMOD
Column: main.nxml-Table_2-Gene

Genes (13): APOA1 FBN1 FGFR1 FN1 IFT140 LRP5 MYH9 PKD2 PROK2 PROKR2 SIX5 TSC1 TSC2
Column: main.nxml-Table_4-Gene

Genes (18): ABCG2 ACE ACTN4 ADAMTS13 AGL AGTR1 AGXT AHI1 ALG8 ANKFY1 ANKS6 ANLN ANOS1 APOA1 APOA2 APOA5 APOB APOC3
Column: mmc1.pdf-0-Unnamed_0

Genes (18): CEP83 CFAP418 CFB CFH CFHR1 CFHR3 CFHR5 CFI CLCN2 CLCN5 CLCNKA CLCNKB CLDN16 CLDN19 CNNM2 COL4A3 COL4A4 COL4A5
Column: mmc1.pdf-3-CEP41

Genes (14): ENPP1 EYA1 FAT1 FBN1 FGA FGF23 FGFR1 FN1 FOXI1 FXYD2 G6PC1 GALNT3 GANAB GAPVD1
Column: mmc1.pdf-4-Unnamed_0

Genes (20): INF2 INPP5E INVS IQCB1 ITGA3 ITGB4 ITSN1 ITSN2 KATNIP KCNA1 KCNJ1 KCNJ10 KCNJ5 KIAA0586 KIF14 KIF7 KL KLHL2 KLHL3 LAMB2
Column: mmc1.pdf-5-Unnamed_0

Genes (13): LRP5 LYZ MAGED2 MAGI2 MAPKBP1 MEFV MEN1 MKKS MKS1 MUC1 MYH9 MYO1E NEDD4L
Column: mmc1.pdf-6-LRBA

Genes (19): SLC34A1 SLC34A3 SLC37A4 SLC3A1 SLC41A1 SLC4A1 SLC4A4 SLC5A1 SLC5A2 SLC7A9 SLC9A3 SMARCAL1 SQSTM1 STAP1 STK39 STX16 SUFU TBC1D8B TCTN1
Column: mmc1.pdf-7-Unnamed_0

Genes (19): IFT54 TMEM107 TMEM138 TMEM216 TMEM231 TMEM237 TMEM67 TNS2 TNXB TRIM32 TRPC6 TRPM6 TSC1 TSC2 TTC21B TTC8 TTR UMOD VDR
Column: mmc1.pdf-8-Unnamed_0

Genes (11): WDPCP WDR19 WDR35 WDR72 WNK1 WNK2 WNK3 WNK4 WT1 XDH XPNPEP3
Column: mmc1.pdf-9-Unnamed_0

Genes (8): C3 CFHR5 COL4A3 COL4A4 GLA NPHP1 PKD1 UMOD
Column: mmc1.pdf-11-Unnamed_0

Paper: PMC11101786
